Paper: PMC9975444
Gene lists read by software from the paper's tables and supplementary files (Rummagene). Names were converted to human gene symbols, whatever the organism studied; row order is not kept.

Column: 10142_2023_998_MOESM1_ESM.docx-0-Hub_genes_of_Severe_identified_by_the_5_centrality_methods
Caption: cell division, mitotic nuclear division, and Moderate/M transition of the mitotic cell cycle (Fig **S1**)  Supplementary file1 (DOCX 85804 KB)
Genes (15): ACTB, AURKB, BRCA1, BUB1, CCNB1, CCNB2, CDC20, CDC6, CDK2, KIF11, NPM1, RPL11, RPS11, TOP2A, UBE2C

Column: 10142_2023_998_MOESM1_ESM.docx-0-Hub_genes_of_Severe_identified_by_the_5_centrality_methods_1
Caption: cell division, mitotic nuclear division, and Moderate/M transition of the mitotic cell cycle (Fig **S1**)  Supplementary file1 (DOCX 85804 KB)
Genes (15): BTF3, CDCA2, CDCA3, CDCA5, CEP55, DLGAP5, PKMYT1, RPL12, RPL27A, SHCBP1, SKA1, SPAG5, SPC24, SPC25, TRIP13

Column: 10142_2023_998_MOESM1_ESM.docx-0-Hub_genes_of_Severe_identified_by_the_5_centrality_methods_2
Caption: cell division, mitotic nuclear division, and Moderate/M transition of the mitotic cell cycle (Fig **S1**)  Supplementary file1 (DOCX 85804 KB)
Genes (15): AURKB, BIRC5, BRCA1, BUB1, CCNB1, CCNB2, CDC20, CDC6, DLGAP5, FOXM1, KIF11, RAD54L, TOP2A, TPX2, UBE2C

Column: 10142_2023_998_MOESM1_ESM.docx-0-Hub_genes_of_Severe_identified_by_the_5_centrality_methods_3
Caption: cell division, mitotic nuclear division, and Moderate/M transition of the mitotic cell cycle (Fig **S1**)  Supplementary file1 (DOCX 85804 KB)
Genes (16): EEF1B2, MCC, RPL10A, RPL11, RPL12, RPL13, RPL24, RPL27A, RPL3, RPL35A, RPLP0, RPLP1, RPS19, RPS24, RPS7, RPSA

Column: 10142_2023_998_MOESM1_ESM.docx-0-Hub_genes_of_Severe_identified_by_the_5_centrality_methods_4
Caption: cell division, mitotic nuclear division, and Moderate/M transition of the mitotic cell cycle (Fig **S1**)  Supplementary file1 (DOCX 85804 KB)
Genes (15): ACTB, AURKB, BRCA1, BUB1, CCNB1, CCNB2, CDC20, CDC6, KIF11, NPM1, RPL11, RPS11, TOP2A, TYMS, UBE2C

Column: 10142_2023_998_MOESM1_ESM.docx-1-symbol
Caption: cell division, mitotic nuclear division, and Moderate/M transition of the mitotic cell cycle (Fig **S1**)  Supplementary file1 (DOCX 85804 KB)
Genes (11): AURKB, BRCA1, BUB1, CCNB1, CCNB2, CDC20, CDC6, KIF11, RPL11, TOP2A, UBE2C

Column: 10142_2023_998_MOESM1_ESM.docx-2-Table_S3
Caption: cell division, mitotic nuclear division, and Moderate/M transition of the mitotic cell cycle (Fig **S1**)  Supplementary file1 (DOCX 85804 KB)
Genes (10): AURKB, BRCA1, BUB1, CCNB1, CCNB2, CDC20, CDC6, KIF11, RPL11, UBE2C

Column: 10142_2023_998_MOESM1_ESM.docx-3-Table_S4
Caption: cell division, mitotic nuclear division, and Moderate/M transition of the mitotic cell cycle (Fig **S1**)  Supplementary file1 (DOCX 85804 KB)
Genes (9): AURKB, BRCA1, CCNB1, CDC20, CDC6, KIF11, RPL11, TOP2A, UBE2C
